Paper: PMC6796441
Source: Rummagene, which extracts columns of genes from supplementary tables. Genes are given as human symbols even where the study used another organism, and not in the table's order.

Column: 40425_2019_726_MOESM1_ESM.docx-0-Antigen
Caption: tissues were labeled using a panel of monoclonal antibodies as listed in Additional file **1**  Table S1. List of monoclonal antibodies used for flow cytometry. (DOCX 16 kb)
Genes (8): CD19, CD27, CD38, CD40, CD70, CD86, CR2, IL10
